Paper: PMC11018547
Source: Rummagene, which extracts columns of genes from supplementary tables. Genes are given as human symbols even where the study used another organism, and not in the table's order.

Column: supplmentary_tables_bbae170.xlsx-Table_S1-Gene_symbol
Genes (20): AGO2 ALYREF CSTF2 EIF4A3 FUS HNRNPA1 HNRNPC HNRNPU NUDT16L1 PTBP1 SRSF1 SRSF10 SRSF3 SRSF7 SRSF9 TIA1 TIAL1 U2AF2 UPF1 WTAP

Column: supplmentary_tables_bbae170.xlsx-Table_S2-Gene_symbol
Genes (27): ALYREF ATXN2 CHTOP DDX3X DGCR8 EIF3A EIF3B EIF3D EIF3G FUS HNRNPA1 HNRNPA2B1 HNRNPC HNRNPF HNRNPH1 HNRNPM HNRNPU MKRN1 NXF1 PTBP1 RBM10 RBM15 RBM15B SRRM4 SRSF1 TARDBP U2AF2

Column: supplmentary_tables_bbae170.xlsx-Table_S3-Gene_symbol
Genes (938): AAR2 AARS1 ABCF2 ABCF2-H2BK1 ABHD15 ABR ACP2 ACTB ACTG1 ACVR1B ADCY1 ADGRB2 ADGRL1 ADRA2C AGAP1 AGPAT3 AHDC1 AHRR AKT2 ALDH1B1 ALG12 ALKBH5 AMBRA1 AMDHD2 ANKFY1 ANKRD23 ANKRD39 ANKRD54 ANKRD9 ANKS1A AP1S3 AP2B1 AP5B1 APBB1 APEX2 ARF6 ARFGAP1 ARFIP2 ARHGAP35 ARHGAP39 ARHGDIA ARHGEF2 ARL4C ARMC5 ARMC6 ARMC7 ARRB1 ASB13 ASB6 ASXL1 ATG2A ATG4B ATP5F1D ATP5MF-PTCD1 ATP6V0C ATP8B2 ATPAF2 ATXN7L3 AURKA B3GALT6 B3GAT3 B4GALNT1 B4GALNT3 B4GALT2 B4GALT3 B4GALT7 B4GAT1 BAHCC1 BAHD1 BAP1 BAZ2A BCAR1 BCKDK BCL7A BCL7B BCORL1 BCR BEND3 BET1L BIRC5 BLTP2 BORCS6 BRD1 BRD2 BRD3 BRI3BP BRPF1 BRSK2 BSDC1 BSG BTBD6 BTG2 BYSL C11orf68 C12orf43 C19orf25 C19orf53 C6orf120 CACTIN CALM3 CALR CAMK2G CAND2 CANT1 CAPN1 CASP9 CBS CBX2 CCDC106 CCDC134 CCDC71 CCDC71L CCDC85B CCDC85C CCDC97 CCNF CCNQ CCT3 CCT7 CD2BP2 CD320 CD99L2 CDC25A CDC42EP1 CDC42EP4 CDCA4 CDK2 CDK5R1 CDK9 CDT1 CELSR1 CENPA CENPB CERCAM CFL1 CGN CHAC1 CHAF1A CHD3 CHMP1A CHMP6 CHPF CHPF2 CHST14 CHSY1 CIAO1 CIC CISD3 CLCN7 CLEC16A CLK2 CLPB CLPTM1 CLTCL1 CNDP2 CNNM2 CNNM3 CNOT12 CNP CNPY3 COA4 COG8 COL18A1 COLGALT1 COMT COQ4 COX10 COX8A CPSF7 CPTP CREBBP CSNK1E CSNK1G2 CSPG5 CTDNEP1 CTDP1 CTNNA1 CTNS CUL1 CYB5D2 CYB5R3 CYBC1 CYREN DAG1 DAPK1 DAPK3 DAZAP1 DCBLD1 DCTN5 DCTPP1 DDX23 DDX54 DEDD2 DGCR2 DGCR8 DGKZ DHCR7 DHODH DHX30 DIPK1B DIRAS1 DLG5 DLX1 DNAJC14 DNAJC5 DNMT1 DOHH DOT1L DSTYK DTYMK DUS1L DUSP3 DUSP7 DYNC1H1 E2F2 EARS2 EDC3 EEF2 EEFSEC EFHC1 EFNB1 EGLN1 EGLN2 EHD1 EIF3B EIF3L EIF4G1 EIF6 ELOVL1 EMC10 EMILIN3 EMX1 ENGASE EPHA2 EPHB2 EPOP ERAL1 ERBB2 ERFE ERGIC1 ESS2 ESYT1 EXD3 EXOC3 EXOC7 EXOSC4 EXTL3 FADD FAM171A1 FAM174C FAM193B FAM219A FAM222A FAM53C FASTKD4 FBH1 FBXL14 FBXL19 FBXO46 FEM1A FEN1 FHL1 FIZ1 FJX1 FKBP10 FKRP FLAD1 FLNA FLT4 FLYWCH2 FOXA1 FOXC1 FOXD1 FOXF1 FOXF2 FOXK1 FOXK2 FOXRED2 FRMD8 FURIN FZD2 FZD7 FZR1 G3BP1 GABARAP GADD45GIP1 GALNT2 GAPDH GAS1 GATA4 GATAD2A GEMIN4 GEMIN7 GFOD2 GINS2 GJA1 GLG1 GLMP GMPPB GNA12 GNAS GNAZ GNB1L GOSR2 GOT2 GRAMD1A GRWD1 GSE1 GTF2F1 GTF3C1 GTPBP1 GTPBP2 GUCD1 H1-0 H1-10 H2AX HCFC1 HCFC1R1 HDAC10 HDGFL2 HDHD3 HECA HELZ2 HIP1 HIPK2 HM13 HMG20A HMGXB3 HMOX2 HNRNPA0 HNRNPUL1 HNRNPUL2 HOXA11 HOXC11 HPS6 HRAS HSPA1B HYAL2 HYAL3 IER5L IGF1R IGF2BP1 IGFBP5 IL17RA IL4I1 IL4R ILF3 IMP3 INA INPPL1 INTS5 IP6K1 IQGAP3 IQSEC1 IRF2BP2 IRF3 IRS4 ISL2 ITGA5 ITPKC ITPRIPL1 IVD JAG2 JMJD8 JPT2 JRK JUND KAT2A KATNB1 KCTD1 KCTD12 KCTD15 KCTD2 KCTD21 KDM3B KDM5C KEAP1 KLF13 KLHL18 KLHL21 KLHL42 KMT2D KMT5C KNOP1 LAMC1 LARS2 LEFTY1 LIME1 LINGO1 LMNB2 LOC102724560 LOC102724594 LOC728743 LPCAT1 LRATD2 LRFN1 LRFN3 LRIG1 LRP3 LRRC14 LRRC61 LRRC75B LRRC8A LRRC8E LRRN2 LSM10 LSM14B LSS LY6E LYRM2 LZTR1 LZTS3 MAEA MAF1 MAN1B1 MANEAL MAP1S MAP3K11 MAPK12 MAPKAPK3 MARCHF9 MARCKSL1 MARK4 MARVELD1 MAST2 MAVS MAZ MBD3 MCAT MCM2 MDK MDM2 MED11 MED16 MED18 MED20 MED24 MED26 MED29 MEN1 MEPCE MEX3A MFHAS1 MFN2 MGAT1 MGRN1 MICAL3 MICALL1 MIEF1 MIEF2 MIEN1 MIF MLEC MLLT1 MLXIP MOCS3 MOGS MON1A MPST MRPL12 MRPL14 MRPL4 MRPL41 MRPL54 MRPL55 MRPS12 MRPS2 MRTO4 MSRB1 MTA1 MTCL1 MTFP1 MTG1 MTG2 MTNAP1 MUL1 MXD3 NAA80 NAB2 NADK NAT14 NCKAP5L NCOA5 NDEL1 NDST1 NDST2 NDUFB10 NECTIN2 NELFB NEU1 NFE2L1 NFKBIE NHERF1 NHSL3 NIBAN2 NINJ1 NISCH NKD2 NLGN2 NME3 NME4 NMT1 NOA1 NOL6 NPLOC4 NR2F1 NR2F6 NRSN2 NT5C3B NTHL1 NTMT1 NUDCD3 NUDT16 NUDT22 NUMA1 NUMBL NUP210 NUP50 NUP62 NXPE3 NXPH4 OAF OGFR ORAI1 ORAI2 ORAI3 OSR2 OTUB1 OTUB2 OVOL2 OXLD1 P3H1 P3H3 P3H4 P4HB PABPC4L PACS2 PAGR1 PAK4 PANK4 PAOX PAQR4 PAQR8 PARS2 PCBP1 PCDH7 PCGF3 PCIF1 PCNX3 PDF PDK3 PDP2 PER1 PERP PFKFB3 PGAM5 PGAP2 PGAP6 PGBD5 PGS1 PHC2 PHF2 PHKG2 PI4KB PIAS4 PIGS PIGU PIN1 PINK1 PIP5K1C PITX1 PLA2G15 PLEC PLEKHF1 PLEKHG3 PLEKHO1 PLOD1 PLXNA1 PLXNB2 PML PMM2 PODXL2 POFUT1 POGK POLE POLG POLR3A POLR3D POLR3H POLRMT POMGNT2 POR POU4F1 PPFIA3 PPIE PPIF PPIL2 PPP1R26 PPP1R35 PPP1R9B PPP2R2D PPP4C PRADC1 PRAF2 PRAP1 PRCC PRKCZ PRMT2IP PRMT6 PRPF31 PRPF8 PRR12 PRR14 PRR5 PRR5-ARHGAP8 PRRC2A PRRC2B PRRT2 PRSS53 PSKH1 PTCD1 PTMA PTPN14 PTPRF PTPRS PUF60 PURA PURB PUSL1 PYCR2 PYGO2 QSOX1 QSOX2 R3HCC1 R3HDM2 RAB11FIP5 RAB24 RAB40C RAB8A RABL6 RAD51D RAF1 RAI1 RALGDS RANBP3 RANGAP1 RAP2B RARA RAVER1 RBM14 RBM14-RBM4 RBM20 RBSN RCE1 REPIN1 RETREG2 RGMB RHOB RIC8A RILPL2 RNF126 RNF26 RNF40 RNH1 RNPEPL1 RPL29 RPL36 RPL37 RPP25L RPS18 RPTOR RRBP1 RRN3 RRP1 RRP12 RRS1 RSKR RTKN RTL10 RTL6 RTN4 RUSC1 RXRB SAC3D1 SACK1G SALL2 SAP30BP SCAF1 SCD SCMH1 SCO2 SDF2L1 SENP3 SEPTIN5 SERTAD1 SESN2 SETD5 SGTA SH3PXD2A SHISA5 SHPK SHROOM1 SIRT3 SIRT7 SKI SLC12A7 SLC16A13 SLC1A5 SLC25A10 SLC25A19 SLC25A25 SLC25A39 SLC25A4 SLC25A5 SLC26A11 SLC27A2 SLC29A1 SLC29A2 SLC2A11 SLC2A6 SLC33A2 SLC35A4 SLC35E1 SLC35F6 SLC38A10 SLC38A7 SLC39A4 SLC39A7 SLC46A1 SLC52A2 SLC66A2 SLC7A1 SLC7A5 SLC9A3 SLX1A SMCR8 SMIM10L1 SMIM34 SMO SMPD4 SMPDL3B SNAPC4 SND1 SNRPD2 SNX12 SNX18 SNX21 SNX5 SOX12 SOX13 SOX4 SP1 SPECC1L SPEN SPG7 SPPL2B SPSB1 SPTBN1 SRGAP2 SRM SRP68 SRSF8 SRXN1 SSR2 ST3GAL2 STARD3 STC2 STK32C STK35 STPG1 SULT1A3 SULT1A4 SUMF2 SUPT6H SUV39H1 SYDE1 SYNGR2 SYVN1 TAB1 TACC3 TAF15 TAF1C TANC2 TARS2 TBC1D24 TBC1D9B TCEA2 TCF19 TEDC1 TELO2 TEX264 TFAP2A TGIF2 TGIF2-RAB5IF THAP11 THAP7 THEM6 THRAP3 TIGD5 TIMM22 TIMM29 TIMM44 TIMP2 TK1 TLE3 TM9SF1 TMED1 TMEM115 TMEM129 TMEM161A TMEM177 TMEM184B TMEM214 TMEM250 TMEM259 TMEM39B TNFRSF1A TNRC18 TOB2 TOM1L2 TOMM40L TOP3A TPI1 TPRG1L TPTEP2-CSNK1E TRABD TRAF4 TRAF7 TRAPPC5 TRIM25 TRIM27 TRIM41 TRIM71 TRIR TRMT61A TRRAP TRUB2 TSEN54 TSHZ1 TSKU TSPAN14 TSPAN17 TSR3 TSSC4 TST TTYH3 TUBB TUBB4B TUBB6 TUBG1 TUBGCP6 TXLNA TXN2 U2AF1 UBA1 UBALD1 UBALD2 UBE2J2 UBE2O UBE3B UBIAD1 UBL4A UBTF ULK1 UNCX UPF1 UQCC4 UQCR11 URB1 URGCP URGCP-MRPS24 USP22 USP5 VCF1 VCP VEGFB VIM VKORC1 VPS39 VPS72 WBP1L WDFY1 WDR24 WDR55 WDR6 WDR81 WFS1 WIPF2 WIPI2 WSCD1 XXYLT1 YWHAQ ZBED3 ZBTB22 ZBTB47 ZC3H4 ZCCHC14 ZCCHC3 ZDHHC3 ZER1 ZFP36L2 ZFTRAF1 ZGPAT ZIC2 ZMIZ1 ZNF146 ZNF263 ZNF275 ZNF316 ZNF324 ZNF362 ZNF384 ZNF444 ZNF48 ZNF496 ZNF503 ZNF511 ZNF516 ZNF574 ZNF576 ZNF579 ZNF580 ZNF581 ZNF598 ZNF618 ZNF629 ZNF646 ZNF687 ZNF70 ZNF703 ZNF746 ZNF747 ZNF768 ZNF775 ZNF784 ZNF8 ZNRF3 ZZEF1
